Gene lists read by software from the paper's tables and supplementary files (Rummagene). Names were converted to human gene symbols, whatever the organism studied; row order is not kept.

Genes (151): ERMP1, ZNF175, THSD4, CUX1, UGT3A2, EIF3L, TMPRSS11B, GMIP, MUC16, RRAS, TACC2, SDK2, JAG2, ZRSR2, OR5K3, RUNDC3A, BCOR, JAK2, NT5E, DPF2, VIRMA, ZNF283, DSCAM, RUNX1, CEACAM20, TP53, CSNK1A1, MERTK, SMCHD1, BEND6, HCFC2, ZNF8, KAT6A, EPHA8, ABCC8, KRAS, C19orf38, MYO18B, FNDC11, UBR5, LRRC28, CLUL1, PRPS1L1, LMF2, PTAR1, ESPL1, ZNF536, FGFR3, PRDM10, PALLD, CLCN6, PFDN6, ZC3H18, TBC1D31, SRCAP, LRRC17, SMARCC1, CREBBP, TRIM49B, ALDH1B1, LYST, PTPRS, CUEDC1, MYH1, UTF1, ASXL1, HRH2, CLK2, EZH2, PPP1R3A, PCDHB14, NXF3, KCNN3, FZD2, DNMT3A, SSTR5, RETREG2, CDC42SE1, RIPK4, LRRC7, COPB2, CHMP7, CSMD1, CTH, GFRAL, MRGPRE, RASA1, PCNX1, L1CAM, SF3B1, ITIH6, DDI2, CALY, SETBP1, MN1, YLPM1, ZNF141, LRRC34, ZNF609, TSPAN17, C6orf52, HECTD4, AMER3, CACNA2D3, DUSP12, ZNF622, ADAMTS19, TNRC6A, MYO1B, ARHGAP36, CHD4, KIF2B, TRIM77, SCCPDH, AMIGO2, MAGEA6, ASXL2, OR14I1, DAB2, TRIM3, RFC3, NCKAP5, SLC25A1, MAST2, WDR90, LEF1, OCA2, SMTNL2, TSSK1B, REXO4, IVNS1ABP, CHRM2, PRMT7, ZNF263, U2AF1, PARD6B, LRP6, TET2, RSU1, RAD50, PKHD1, SEC14L2, BRAT1, NRAS, FRMD8, DLGAP1, MAP2K3, METTL2A, PTPN21, RELN, HMGXB3
Column: ncomms15099-s5.xlsx-All_UPNs-Unnamed_2
Caption: Supplementary Data 4Target specific primer sequences for all PCR reactions

Genes (16): MYH1, MYO1B, HCFC2, CTH, TSPAN17, EZH2, SEC14L2, WDR90, LRRC17, MAST2, CUEDC1, TET2, SF3B1, CUX1, LMF2, PARD6B
Column: ncomms15099-s4.xlsx-UPN02-UPN02
Caption: Supplementary Data 3Table containing the variant and reference read counts for all mutations at all different time points of the eleven investigated MDS patients

Genes (12): DLGAP1, ZC3H18, FNDC11, EZH2, SF3B1, TBC1D31, RFC3, ZNF609, COPB2, ASXL1, HRH2, PCDHB14
Column: ncomms15099-s4.xlsx-UPN03-UPN03
Caption: Supplementary Data 3Table containing the variant and reference read counts for all mutations at all different time points of the eleven investigated MDS patients

Genes (10): KAT6A, CLK2, EPHA8, PFDN6, LEF1, THSD4, KIF2B, ZRSR2, CLCN6, UGT3A2
Column: ncomms15099-s4.xlsx-UPN04-UPN04
Caption: Supplementary Data 3Table containing the variant and reference read counts for all mutations at all different time points of the eleven investigated MDS patients

Genes (19): BCOR, SMCHD1, PCNX1, U2AF1, PPP1R3A, KRAS, PKHD1, DSCAM, ZNF622, AMER3, DNMT3A, IVNS1ABP, MRGPRE, CSMD1, OR5K3, SMARCC1, ALDH1B1, SETBP1, ZNF263
Column: ncomms15099-s4.xlsx-UPN05-UPN05
Caption: Supplementary Data 3Table containing the variant and reference read counts for all mutations at all different time points of the eleven investigated MDS patients

Genes (10): NRAS, UBR5, CACNA2D3, SSTR5, DPF2, PTPN21, ASXL2, ZNF536, BEND6, RUNX1
Column: ncomms15099-s4.xlsx-UPN06-UPN06
Caption: Supplementary Data 3Table containing the variant and reference read counts for all mutations at all different time points of the eleven investigated MDS patients

Genes (25): TRIM3, VIRMA, PTAR1, NRAS, CALY, TACC2, GMIP, C6orf52, MYO18B, DAB2, REXO4, ZNF175, TSSK1B, KCNN3, CLUL1, CEACAM20, ZRSR2, HMGXB3, METTL2A, DUSP12, EZH2, RRAS, TNRC6A, MN1, FZD2
Column: ncomms15099-s4.xlsx-UPN07-UPN07
Caption: Supplementary Data 3Table containing the variant and reference read counts for all mutations at all different time points of the eleven investigated MDS patients

Genes (10): SRCAP, SDK2, ZNF141, CSNK1A1, FGFR3, L1CAM, LRRC28, MAGEA6, MAP2K3, YLPM1
Column: ncomms15099-s4.xlsx-UPN08-UPN08
Caption: Supplementary Data 3Table containing the variant and reference read counts for all mutations at all different time points of the eleven investigated MDS patients

Genes (19): C19orf38, JAG2, RETREG2, TRIM77, NXF3, ERMP1, TRIM49B, TMPRSS11B, NCKAP5, ITIH6, AMIGO2, BRAT1, PRDM10, CHRM2, DDI2, EIF3L, ABCC8, SRSF2, HECTD4
Column: ncomms15099-s4.xlsx-UPN09-UPN09
Caption: Supplementary Data 3Table containing the variant and reference read counts for all mutations at all different time points of the eleven investigated MDS patients

Genes (15): OCA2, PRMT7, RSU1, GFRAL, CUX1, FRMD8, ZNF8, RUNDC3A, PKHD1, PRPS1L1, ZNF283, LRRC34, SLC25A1, JAK2, CHD4
Column: ncomms15099-s4.xlsx-UPN10-UPN10
Caption: Supplementary Data 3Table containing the variant and reference read counts for all mutations at all different time points of the eleven investigated MDS patients

Genes (22): LRRC7, UTF1, SMTNL2, MUC16, SCCPDH, LYST, CDC42SE1, NRAS, RUNX1, CHMP7, NT5E, U2AF1, JAG2, RIPK4, CREBBP, LRP6, ESPL1, ARHGAP36, MERTK, ASXL1, PTPRS, ADAMTS19
Column: ncomms15099-s4.xlsx-UPN11-UPN11
Caption: Supplementary Data 3Table containing the variant and reference read counts for all mutations at all different time points of the eleven investigated MDS patients

Genes (152): PRMT7, C19orf38, YLPM1, ALDH1B1, EZH2, PRDM10, JAK2, ASXL1, RETREG2, IVNS1ABP, CTH, TACC2, HMGXB3, TNRC6A, DLGAP1, PTPN21, TSPAN17, BCOR, THSD4, CEACAM20, SEC14L2, RASA1, ARHGAP36, SCCPDH, PARD6B, SRSF2, JAG2, UGT3A2, FNDC11, SMTNL2, ERMP1, MAP2K3, ZNF283, ITIH6, SMARCC1, KCNN3, CHRM2, RSU1, MAGEA6, UBR5, ASXL2, ZNF263, ESPL1, LRRC17, FZD2, ZNF175, MRGPRE, EPHA8, PTAR1, VIRMA, CACNA2D3, ZRSR2, ZNF609, RAD50, SDK2, CSMD1, PRPS1L1, ZNF8, TMPRSS11B, CLCN6, PALLD, FGFR3, PCDHB14, CHD4, AMIGO2, KRAS, ZC3H18, DNMT3A, LRRC7, MAST2, SSTR5, RUNDC3A, GFRAL, DUSP12, CSNK1A1, WDR90, OR5K3, TRIM3, FLT3, MN1, HCFC2, LEF1, TSSK1B, CLUL1, METTL2A, ZNF622, KAT6A, CHMP7, COPB2, SRCAP, NCKAP5, TRIM49B, OCA2, OR14I1, MYO18B, MERTK, UTF1, TRIM77, LMF2, RUNX1, CDC42SE1, CLK2, EIF3L, DAB2, ZNF141, MYH1, PKHD1, RELN, SF3B1, KIF2B, ABCC8, NT5E, BEND6, AMER3, ADAMTS19, PCNX1, LRRC28, ZNF536, PTPRS, NXF3, SLC25A1, MUC16, GMIP, TET2, LRP6, C6orf52, RIPK4, LYST, DDI2, RRAS, HECTD4, MYO1B, CALY, SMCHD1, CUX1, TBC1D31, NRAS, PFDN6, LRRC34, REXO4, DPF2, BRAT1, TP53, PPP1R3A, CALR, SETBP1, RFC3, DSCAM, L1CAM, U2AF1, CREBBP, FRMD8
Column: ncomms15099-s2.xlsx-UPN_all-Unnamed_2
Caption: Supplementary Data 1Table containing all the validated mutations in the eleven investigated MDS patients

Paper: PMC5530598
